Source: Rummagene, which extracts columns of genes from supplementary tables. Genes are given as human symbols even where the study used another organism, and not in the table's order.

Genes (10): C3 C4A C5 C6 C7 CD1A CD2 CD4 CD6 SLC25A5
Column: JCVJS-10-160.nxml--Unnamed_0
Caption: C6 (26.2%), C5 (24.1%), and C7 (23.4%), followed by C4 (20.6%) and C3 [5.7%, **Table 2**]  Distribution of osteotomies by vertebral levelCervical osteotomy vertebral levels (n=141)C3C4C5C6C7Thoracic osteotomy vertebral levels (n=79)T1T2T3T4T5T6T7T8T9T10T11T12

Paper: PMC6868539
